Paper: PMC4091781
Gene lists read by software from the paper's tables and supplementary files (Rummagene). Names were converted to human gene symbols, whatever the organism studied; row order is not kept.

Column: pgen.1004462.s010.xlsx-table_s6_csv-Unnamed_5
Caption: **Table S2**  Summary of targeted SNVs. Characteristics of each targeted SNV discovered and validated in the previous study [14]. The right-most 56 columns list the variant allele fraction (VAF) of each variant in every sequenced sample.(XLSX)  Click here for additional data file
Genes (852): PEAK3, BCAS3, ANKRD30B, RYR3, PLXNA4, LPAR1, TRIM48, RNF182, DHX8, FBXO33, EPPK1, SRBD1, PDPN, PREX2, MSH5, SI, NFATC2, GRIN2B, PTPRN2, NCAPH2, CDH11, ANO3, PDE4D, TMCC1, KAZN, COMMD10, GRIA2, SLC25A21, LYPD6, NMNAT2, SGCZ, KCNK2, ZSCAN9, IL31RA, CPLX4, ADCY5, CRYL1, PDE1A, ALK, CCDC82, RIPK4, CLIC5, NTM, LDB2, DNAJC15, TESMIN, PDPR, TAFA1, ARMC3, ANXA2, NKAIN2, SLC7A8, DMKN, USP16, EFHB, SEC23IP, TBC1D8, NTNG1, ANKS1A, CPA3, BMAL2, ATP1A2, PLPP4, KIF21B, LURAP1L, ADAMTS20, HSD17B12, ZC3H7B, COL24A1, DNAJB4, CLUL1, SLC5A1, ADPGK, TCERG1L, THSD7B, DUSP4, PPM1E, GJA1, SETD5, RRP1, NELL1, MYL1, HTR4, MTF2, MYO7A, DCBLD2, AFTPH, USH1G, PCDH9, LMO3, ZNF365, DYNLT1, BUB1, GALNS, MSX2, ILDR2, ADAM7, HPF1, RELN, CELF4, DCC, BTAF1, TNFRSF21, NTN4, ACTR5, RORC, MOGAT3, MLIP, SYBU, CNTN5, ITPK1, TBL1X, CLDN11, GABBR2, ZPLD1, TRPC7, FAT3, ALDH3A2, PHF12, TLE1, CLVS2, IRF2, ERCC6, TMC1, PRDM2, GADD45G, CNBD1, PLXNA2, ZFP64, SLC4A4, CDH4, ADGRL2, ROR1, BICC1, MBNL2, CNTLN, DCANP1, FRMPD2, SLC30A8, BTBD8, MEP1A, H2BW2, CNTNAP2, ANKS4B, GPC5, LIN7A, TIPARP, BARX1, SPRY4, ERBB4, MAML2, DMD, ZFP42, SLC25A52, PNOC, ZSWIM4, PLCE1, PCDH7, CHIC2, TEC, SLC9A9, BMP3, HYDIN, TOP3B, CSMD2, MUC6, NUP98, CAND1, PRKD1, INSC, TMEM74B, WDFY1, HS6ST3, SLC30A3, STK32C, SMOC2, GABRG3, PSMF1, UNC5C, C6orf118, DGAT2, NRDC, VAX1, ARHGAP31, SNAP25, ANKS1B, FAM193A, ARID2, MEGF11, PPM1L, OR8B3, DGKI, SLC6A11, MED30, CDK13, MYO3B, TCEAL3, PAK5, FRMD4A, LRP12, LINGO2, PTCHD4, NRG3, RBM27, ESRRG, NRIP1, NCOA2, GRIK3, SYNDIG1, UBAC1, PIAS1, ISX, MTUS2, ESRRB, PCDH15, POU6F2, BRWD1, MACROH2A1, FANCC, SLMAP, ZFAND3, TBX5, GRM3, EFCAB6, CACNA1B, SLC7A2, CNPY1, SRRM4, COL5A3, RAI1, NLK, SCYL1, HCRTR1, TP73, STMN2, CA10, UST, CCDC92, ZDHHC11, UQCRFS1, CCNY, CCDC190, SIRPA, MLXIPL, STXBP6, FHIT, XPO4, APOBEC3C, ATP8A1, PDE4DIP, CRIPTO3, TENM1, ADARB2, MS4A4A, GDNF, RGS7BP, TBC1D3G, CHGA, CELF2, PRKDC, SUFU, NCKAP5, ANKRD10, RASD1, ATP6V1H, GOLGA7B, PBX1, FBN2, DLG2, SYNPR, HS1BP3, DEFB116, MSMB, B4GALT1, CLEC16A, KIAA1210, STAU2, ARHGEF4, GRIK4, PEX5L, ZNF804B, NCOA1, RXFP1, CFTR, MYLK, SRFBP1, KIAA1958, ASB6, BRD3, ITGB6, LIFR, RABGAP1, SLIT2, SLA2, MSR1, AGBL1, REV1, EPB41L3, PFKL, TGM3, EPB41, GBP7, ABCC9, SMARCA2, EFHC2, PDGFC, GLIPR1L2, LCLAT1, PAQR9, LCMT2, PDZRN4, KCTD15, PDE3A, HUNK, PTPRD, SCHIP1, TLE5, SLC22A3, NRG1, PARP8, MYF5, SNAPC3, MAMDC2, HEATR4, ARL6, RRM1, TERT, PLAAT1, RAB31, BEND7, MAGEC3, NOS1, GRM8, SH3RF2, GORAB, ERBIN, C1orf21, HEATR1, NSD2, ZNF516, KCTD19, BCCIP, KCNN2, POC1A, USP25, IL1RAPL1, ZNF236, ROBO2, MAPRE2, LCE2B, INTS2, IMMT, CACNG2, TP63, KCND2, CAP1, DYNC2H1, MYH4, GALNT17, NPTX2, CD101, TMEM44, CNTN4, ELOVL7, SEMA5B, SEC24B, ESRRA, DAB1, CARMIL1, GRIN2A, ROPN1L, CTNNA2, DNAH11, DACT2, ZNF536, BCLAF3, ASIC2, SLC39A11, PDE9A, RPH3A, NFKBIZ, SLC2A13, ITM2B, MEGF10, HAND1, WDR27, GJA4, RBFOX1, SHANK2, FOSB, KCNT2, SPOCK1, NCAPD3, KLB, RASEF, GMDS, APOL6, NRXN1, SBSPON, TENM4, SLC2A2, FGF13, RBPMS2, CRISPLD1, DMRT2, GIGYF2, PEX10, NOG, COL22A1, CDC42BPA, PEBP4, RALYL, MAST4, CXCL12, FSIP1, CADPS2, WT1, ZNF83, CFAP20DC, L3MBTL4, EFNA5, MBL2, CTNNA3, PI16, BCL11B, PID1, LRPAP1, RIN3, ICE1, ADGRA2, SSUH2, PPP1R10, PRKN, CAMKMT, MAGI2, PTPN3, EGFR, NALCN, ATP10A, KIAA1217, LY6G6F, FSTL5, CDH12, GRID1, NLGN4X, CACNA1E, SORL1, EPB41L4B, NAMPT, SPAG17, DCDC1, CEP162, CNTNAP4, VGLL3, MRM1, PDE2A, LRFN2, SUZ12, ASB1, MACROD2, PAX7, RASSF5, GRID2, SLC35C1, TMX4, KCNIP4, EHBP1, FOXP1, NDST4, GLI2, STRBP, FHOD3, SYNE2, SIX6, FNDC3B, LGMN, CABIN1, RAI2, SPAG16, ZP4, OR5M1, THSD7A, RADX, HDGFL3, AKAP1, SERP2, ZNF592, KSR2, IPO9, MAFB, KCNS1, DOCK2, FBXO39, PNPLA8, RGS6, GRIK2, SRPK2, CLYBL, DMRT1, IDE, RAB27A, LGALS9, ZFPM2, COX5B, HLA-C, ADAMTSL1, MEIS1, COL4A3, PTPRT, COG3, SUPT20H, ACVR1, CCDC85A, FGFR2, RPS6KC1, P3H2, DNAJC5B, SLC35B3, KCNJ4, XKR6, DMXL2, NLRP8, HELZ, PALLD, KCNJ15, ALDH1L1, EBF3, DPYD, BLNK, RIMS1, OSGIN1, GABRB3, THADA, PTPRR, ZMAT3, INVS, DAAM2, DPP6, FGF12, MAP2K5, C12orf42, MGA, SCN9A, ANXA5, CNBD2, DAPL1, FAM107B, CDH2, ZNF468, VWA5B1, ZNF618, MYT1L, CALD1, RDH12, NFKBIA, WIZ, ADGRB3, ZFHX4, GADL1, TOR3A, SOX4, KCNMA1, FUT9, IDUA, PPP3CA, KIF26A, MYH14, TBC1D26, MYH9, OLFM1, NINL, WBP2NL, AGBL4, CAMSAP2, TOP2A, TSHZ2, CCDC167, CRISP1, ATXN7L1, UNC5D, UVSSA, SLC25A12, LIPI, MYRIP, OR1G1, DDX52, OCA2, COL13A1, FGF9, PLA2G2D, HDAC9, TJAP1, LRRC3B, GSG1L, PRKCE, LCORL, DDX1, KALRN, USH2A, PGM5, PPM1H, CACNG4, ZNF613, KCNK17, MTFR1L, COL6A5, ABCA12, NFIB, CPVL, IGF1R, DUSP10, ZCCHC14, NUGGC, ANO2, PLS3, TAFA5, RIPPLY2, AMPD3, ZNF512B, ZNF831, LRP1B, IMMP2L, NUB1, AKAP7, TENM2, ZCCHC24, FMO1, TMEM45A, GPC6, AP5M1, PTPN14, PKP4, CXXC4, DGKB, SENP6, CDH10, SPATA31E1, FYB1, NTRK2, VPS54, SOX5, RTTN, PTPRA, SPTA1, ZNF706, UFL1, TAOK3, FBXW10B, NKAIN3, EGR2, GLRA3, AKT3, ABRAXAS2, BTBD1, PPP6C, ANO7, HLA-A, TNPO1, SNTB1, CETP, IQCJ, GUCY1A2, MRPS27, PTPRK, NYAP1, CENPE, PLAGL1, PDLIM5, SLC35F3, LTBP1, TRIB2, TRAIP, GDPD5, CNDP1, ALDH7A1, CALCOCO1, SLCO3A1, COL6A3, MANBA, OSBPL5, USP53, HYAL4, ZNF510, GRM6, SYT12, CADM2, POLE, CACNA2D3, RAPGEF5, PIP4K2A, YES1, CEP57L1, MLLT3, ROR2, PAX2, SEMA3A, USP24, LAMC3, MED13, UTRN, GMPR, TNC, CSMD1, RNF152, SLC24A3, FGF23, PLCB1, MGST3, HMGCLL1, LMF1, TMEM263, CPPED1, TMEM184A, GABRA4, ST6GALNAC3, MAP3K5, CNTN3, DSCAM, PLCB4, PCBD2, PPP2R2A, GRAMD4, DUSP6, INSYN2A, ANKRD30A, NTNG2, CELSR1, TAGAP, STK39, RARB, ECT2, LRRTM4, VCX3B, HEXD, DNAH9, PNLIPRP2, IL1RAPL2, FTO, LRRC19, EFNB2, KHDRBS2, CSMD3, FER, SERGEF, TESPA1, NEB, DOCK3, NLGN1, RASA1, FBXL7, CDK19, COL4A1, SOX14, NLRP1, NAGK, VPS18, KLHL1, BNC2, RIIAD1, TICAM2, C1QL2, UBE2E2, ACOXL, TRDN, COL4A2, LRRC1, GREM2, PLXNC1, HEATR5A, BOD1L1, ABCA4, ARHGAP6, STX3, EPHA7, NAV2, AJAP1, MYO15A, MRPS30, CFAP46, P2RY6, OXNAD1, SOX6, MED20, RUNX1T1, UBASH3B, SYT7, GALNT18, KNG1, SDR9C7, GALNT9, BDH1, MGAT4C, ANKFN1, CENPF, GRM5, ADAMTS5, SYTL3, FDFT1, WIPF1, PHF10, ROBO1, TRPM3, GTF2H5, SMARCAL1, LALBA, RORA, ARHGAP15, INTU, TMEM132D, ADGRD1, KHDRBS3, RAD51B, ENTPD6, ACACA, ADGRL4, LILRA4, PRUNE2, FRMPD4, MMP2, GCOM1, SOX11, SERINC5, VEZT, FPR3, PAXIP1, OR56A3, SPTLC3, ADAM29, REG4, FOXK1, CEP192, XPR1, ARHGAP24, SH3PXD2A, CD55, VWDE, GABBR1, ZNF565, SLC8A1, CROCC, PRR27, EPHA3, MID1, SDK1, CCDC185, MAPKAP1, CCDC88C, GABRB1, CADM1, FOXN3, ZNF184, DCHS2
